Paper: PMC9459010
Gene lists read by software from the paper's tables and supplementary files (Rummagene). Names were converted to human gene symbols, whatever the organism studied; row order is not kept.

Column: Table3.XLS-supplementary_table_3-Table_S3_The_differentially_expressed_genes_between_the_low-risk_and_the_high-risk_groups
Caption: Click here for additional data file
Genes (42): HLA-DQB1, S100A4, MGP, HLA-DRB1, CHI3L1, TMT1B, HLA-DQA1, COL4A1, SERPING1, CD74, SHD, C1R, SPP1, RARRES2, HLA-DPA1, SMOC1, COL4A2, IGFBP2, PLEKHA4, TNFRSF12A, CHI3L2, HLA-DRB5, SOCS3, PDPN, FABP5, S100A11, MAOB, FCGBP, HLA-DPB1, HLA-DRA, VIM, NSG2, ANXA2, SPOCD1, ANXA1, DLL3, NNMT, TIMP1, MSN, EMP3, LTF, RASL10A

Column: Table1.XLSX-Sheet1-Table_S1_The_200_inflammatory_response_genes
Caption: Click here for additional data file
Genes (200): ICAM4, CCL20, TLR2, LIF, PTGIR, CXCL8, CSF1, TNFSF10, IL15, NOD2, CD70, GNA15, ICOSLG, BDKRB1, SLC7A2, PDPN, CX3CL1, OPRK1, MEP1A, PLAUR, FZD5, AQP9, ACVR1B, TLR3, IL18R1, RIPK2, CCL2, APLNR, OSM, SLC31A2, SPHK1, SCARF1, CMKLR1, TLR1, CALCRL, MET, TNFRSF1B, CXCL10, BEST1, HPN, EREG, CCL17, GPR132, CCL7, TNFRSF9, HRH1, IL18, SLC1A2, EMP3, HBEGF, P2RX7, MSR1, TPBG, TNFAIP6, PVR, BST2, NMI, CCL24, EIF2AK2, SLC28A2, CXCL11, EDN1, CD55, SERPINE1, ABCA1, OLR1, SLC31A1, IL10RA, ITGB3, PROK2, CSF3R, ATP2C1, RGS1, LDLR, NPFFR2, SGMS2, CD48, CXCR6, SELL, NAMPT, NFKBIA, C5AR1, CD40, KIF1B, TNFSF15, ROS1, CDKN1A, IL1R1, GPR183, CD69, HIF1A, LCP2, IL15RA, KCNMB2, IL1B, IL6, CSF3, GABBR1, ADORA2B, HAS2, MMP14, PDE4B, SLC11A2, NMUR1, P2RX4, IL1A, GNAI3, IL10, PSEN1, RAF1, CHST2, CCR7, ADM, GCH1, KCNA3, SLC4A4, SCN1B, FPR1, CXCL6, CCL22, ADGRE1, CYBB, LCK, INHBA, GP1BA, LY6E, ACVR2A, IFNGR2, MARCO, PIK3R5, PTGER4, IRF1, SEMA4D, AXL, RHOG, SRI, ICAM1, EBI3, TIMP1, LAMP3, IRF7, LPAR1, CXCL9, MXD1, RGS16, CCRL2, SELENOS, VIP, PTPRE, NFKB1, P2RY2, IRAK2, ITGA5, IL4R, TNFSF9, OSMR, SLAMF1, SLC7A1, STAB1, RASGRP1, ATP2B1, NLRP3, PTAFR, RNF144B, PTGER2, ABI1, IFITM1, F3, CD14, KCNJ2, ADRM1, LTA, AHR, GPC3, ATP2A2, IL12B, TAPBP, IL2RB, PCDH7, C3AR1, IL7R, NDP, CCL5, KLF6, MEFV, RTP4, MYC, IFNAR1, BTG2, TACR1, LYN, CD82, TACR3, ITGB8, SELE, CLEC5A, IL18RAP, FFAR2, DCBLD2, RELA

Column: Table2.XLS-supplementary_table_2-Table_S2_The_differentially_expressed_genes_between_cluster_1_and_cluster_2
Caption: Click here for additional data file
Genes (139): EMX1, HLA-DQA2, MYT1L, GPR84, HLA-DQA1, C5AR1, SPP1, FCGBP, SERPINA5, PACSIN1, SLC6A7, PLAU, C11orf87, RNASE3, DYNLT5, CAMK2A, SERPINA1, HLA-DRA, OLFM3, SAA1, CCL8, TRIM67, TBR1, CD69, ABCC3, SLC17A8, COL8A1, GRIN1, CTXN3, CFAP144, CYBB, GAPT, SLC30A3, CD163, CHI3L1, SMIM43, HTR1A, MSR1, C7orf57, JCHAIN, DDN, CLCF1, NEFM, LEFTY2, CPAMD8, COL3A1, KCNV1, HIPK4, L1CAM, PNMA6F, TEKT1, NGB, HAMP, HLA-DRB5, SLC12A5, CHI3L2, RNASE2, HTR5A, CFAP73, HTR2C, SV2B, INMT, IL6, HLA-DRB1, KCNS1, KRT222, CXCL10, TLR2, INSM2, GABRB2, SVOP, COL1A1, TMEM132D, SCIN, NNMT, STYK1, SLC11A1, TYMP, CCKBR, ALOX5AP, CIITA, CACNG3, CAPSL, FCGR3A, SRPX2, GRP, RASSF9, NTS, CCR5, CSTA, TESPA1, KCNC2, FPR1, BATF, GABRA1, VSIG4, VSNL1, PRKCG, CARTPT, CCL2, LIF, LTF, SPOCD1, SCGN, F13A1, SOWAHB, BCL2A1, MPPED1, SERPINE1, CP, CAMK1G, TNNT1, CRYM, RBFOX3, TLR7, SLC47A2, GPR65, SLN, MARCHF4, MMP19, PLA2G2A, SYT4, COL6A3, CXCL9, ANKRD22, WDR38, CFAP45, CLEC5A, KLK7, ANXA1, HLA-DOA, IBSP, C3, NEUROD6, HLA-DQB2, COL8A2, NRGN, GBP1, GBP2
